Source: Rummagene, which extracts columns of genes from supplementary tables. Genes are given as human symbols even where the study used another organism, and not in the table's order.

Genes (2307): RWDD2B, PSMD6, RNF44, YTHDC1, SLC20A2, SNRNP200, OBSCN, MOB3A, KDM5A, TSPAN3, CSTF3, SLC17A5, NDUFS5, STAT1, KDELR1, AKAP13, SMARCA4, SQSTM1, TBCC, LPAR4, AHNAK, ATAD1, RANGAP1, ARPC2, HIPK2, EMC2, STRAP, PHB2, EIF3F, RSRP1, FAM162A, BLTP2, RYBP, AIMP1, H2BC18, TGFBR3, MED13L, RSBN1L, SLBP, RPL18A, VTA1, ASAP1, MAP3K13, PTPN4, MTOR, TARS1, STX6, PSMC1, RAB2A, SF3B1, RPS18, FHIP1A, SLC1A5, BTF3, TICAM1, RPL4, PKP4, ISG20L2, MORF4L2, ZNF148, SOCS3, EZH1, PDK1, CREBRF, CCT7, GNB1, CCZ1, TLE5, YTHDF2, ATP6V0C, RPAP1, HSPH1, C11orf68, RPS11, NELL2, ASXL1, TAOK3, RBBP7, ADGRL2, ACTR1A, ZNF22, ZNF619, SLC16A1, RPL27A, ELMO2, GATAD2B, SUCLA2, SIM2, LETM1, SEC22C, FAM120A, HSP90AB1, SLC25A5, TUBB4B, TEX36, PLCL2, MSI2, NCOR2, RAD21, NUP205, GALT, ZC3H13, ARHGEF2, CTNNA3, LRIF1, DCUN1D4, VTI1B, SAMD3, CHERP, SEC11A, GMPS, MDH1, DNTTIP1, PTPRG, ARHGDIB, MBD6, CASP8, CNIH4, EIF4E, SLC2A14, ITGB1, RPL39, STX12, IBTK, CEP76, ETFRF1, RB1CC1, AVL9, ANXA5, RPL32, GGA2, PEBP1, ATRAID, ENPP2, COG3, POLR2B, ATP5MC2, FOXP1, JRK, BRCA1, PKMYT1, RNF213, HSPA4, HADHB, ISCU, NOAZFP, NUB1, DDX1, WSB1, MEX3C, PLEKHA8, CENPN, ZDHHC5, RAB5A, GALNT3, TAF10, ARHGEF7, GDI2, SAMD8, PGRMC1, SLC25A28, POMK, RRM2, ITGA4, TASOR, TMSB10, PPP4C, DPP8, CDIN1, IL2RB, PDE7A, DYRK2, SCAF4, NCAPD2, CANT1, COMMD1, ELF2, AGAP3, CASP3, ALDH9A1, HDGF, LIG4, SSH2, SLPI, SLC1A4, ETFA, INTS6, COXFA4, TMED10, LGMN, RPS4X, ATP6V0E1, SMARCC1, ACVR1B, AARS1, RAB14, XIAP, HECTD1, NUDCD3, SMAD3, POM121C, BOD1L1, IARS2, HMGB2, PDS5A, CEP44, MIEN1, PLEKHM2, PRELID3B, JPT1, NFIB, NDUFA12, CUL1, MMADHC, NAA25, GRK3, MTIF3, PAM, RHOC, E2F2, TBC1D25, BRK1, H3C10, FBXL19, RNF4, ATXN7L3B, ITGA6, PLEKHA2, EXOSC10, RPS14, ERGIC3, SH2D2A, RPLP2, BACH1, TUBD1, EML4, MAGED1, GHITM, KLHL13, C1QBP, C8orf76, RUSC1, PCBP1, RAB1B, TMED4, LAMTOR4, GLDC, GAB1, KLHDC3, SLC35E3, MORF4L1, FBXL4, CTDSP1, SERPINB6, SLC5A6, ATOSA, CHD4, HSP90AA1, C2CD5, C5orf34, OGT, LRPPRC, ZNF622, KIF1B, PRPF19, HIGD2A, TRPC4AP, AGFG2, TIMM8B, HCFC2, LRRC7, PLOD2, MBNL1, RPS6, PFKFB4, SYNE2, SRGAP2, SERPINB9, KLF13, CIDEB, ELP2, NACA2, XPNPEP3, HCFC1, GAREM1, FCHO2, CALM1, RBM8A, UCHL5, IL16, BTN3A3, SYNGR2, NUCB1, CAPN15, NET1, H1-4, ZNF92, XPO1, ARNT, IVD, AGO2, ANKHD1, PTK2B, RPS27, HMGXB3, RHEB, TANC2, DIAPH1, VHL, CALCOCO1, TNFSF9, DSTYK, ORMDL3, EXOC4, STMP1, PABPC1, IVNS1ABP, DCAF10, LARP1, FBXO5, FMN2, APBB1, H3-3A, KIF3B, KDM7A, FOS, NBEAL1, ARID2, CHID1, PGAM4, PDGFC, GPAA1, CFL1, RAB11FIP1, ACTB, SULT1A1, FBXO3, UBE2M, KDM3A, PRDX2, MED28, RAD54L2, SPPL2A, ZNF644, RO60, MMUT, BUB3, CDK14, FEM1A, ZWILCH, FGD4, RNASET2, VPS25, MTCL1, DDX3X, FBXO45, LTA4H, ARPC1A, SEC24A, DDOST, EIF1, GIT2, NRBP1, STIM1, EDC3, EPHA3, GK5, CLPTM1L, DOLK, LMAN2, TXNDC17, PHC2, PUS3, TUBA4A, WDR75, UNKL, COPS4, DEGS1, CDC42SE2, C5orf15, PPP1R2, EPB41, NUAK2, RPL6, UBE4A, SUB1, BMI1, EEF1G, MAPKAPK2, GOT2, BICD2, CRTC3, DNAJA1, CBX6, PDCD11, CUX1, SESN2, PATZ1, CDCA4, RNF167, CDKN1B, TXNIP, INTS5, RCOR1, KIAA1958, PPP2R1B, ARPP19, SPTY2D1, ECHS1, CSNK1A1L, ILF2, PTBP1, SEMA7A, SNX27, NF2, POLR2A, NDRG1, PIP5K1C, CNN2, PPTC7, RAB12, DVL1, TFG, HILPDA, MYCBP2, SMARCA5, PIK3R3, SMAD5, GOLT1B, NAA50, HLA-DPA1, H4C4, CDCA3, ZZZ3, VPS13D, STARD3, MTFR1, BST2, USO1, EEF2, PHC3, TPT1, C2orf42, KIAA1586, YME1L1, DST, COA1, PCMTD1, ZFYVE26, MAN2A1, LBR, PSMB2, MAP3K3, MIER2, WWP1, TOP2A, ATG4B, MON2, RBM25, EPB41L4A, TLK1, ZNRF2, RPS8, GRB2, MBD5, SNRPN, PRKDC, ANKRD52, CDC123, RPL23A, PPP1CB, PLEKHM1, JAGN1, USPL1, SNRPE, DCTN2, TXNRD1, CLEC2D, DHX8, ARL4C, SLC37A3, PRPF4, RNF157, TNFRSF10B, PHACTR4, TMED9, PUM1, BRWD3, STAU1, TNPO3, S100A2, RPL17, ZDHHC14, SCAMP4, WNK1, SMC4, HDHD2, IMPDH2, CCT8, WWTR1, ABHD13, TMBIM6, ENTPD4, MESD, ZFYVE1, GLG1, LRRC8D, IPO9, C6orf120, RPL10A, RNF138, VARS1, MRPS25, ATG16L1, CCNK, MIB1, TDP1, CAP1, DAB1, SMAD7, HLA-F, ABCC8, SNX6, BRD2, NEK7, KAT6A, IPO5, RASAL2, AKAP11, SNX18, ATXN7L1, IQGAP2, TPX2, RALGAPB, LHFPL3, CITED2, RBX1, SNX9, EDARADD, C6orf62, VANGL1, RPS6KC1, CASP7, TPI1, SMDT1, PPP3CC, ARL8B, ARMC10, SUCLG2, AZIN1, OPHN1, KCNAB2, ELK3, EWSR1, NDUFS2, METTL2A, KHSRP, SPRYD3, MTREX, LRRC8B, NACA, WDR5B, NANS, LETMD1, CPEB4, CD46, LASP1, MAPK6, EIF3D, NOTCH2, CAGE1, INIP, EZH2, CAMSAP2, RCN1, ABCB6, TRIAP1, TP53INP1, COX6A1, RAB5C, EPC2, CPT2, CLOCK, NOL4L, MYL12A, KANSL1L, PPFIBP2, CCNB1, MTX3, MKNK2, NME1-NME2, RCC2, COX6C, NCBP1, NXF1, WWP2, CTDP1, CHD9, HSPB1, IREB2, PI4KB, UBE2R2, NPLOC4, SHISA5, DAG1, RPL36A, PTCD1, TNKS2, POGZ, ERLIN1, DHX9, PPP1R12A, CHEK1, TIMM13, FBXW2, MRPS7, COPS7A, KDM5C, PLEKHA5, RELCH, ADNP, SEC31A, PNISR, RFX5, RELN, CCNE2, EIF4G2, AKT1S1, FER, DICER1, CBX2, ROCK2, WDR20, CEP85L, FNDC3A, SERPINB1, REXO1, U2SURP, TRIB1, EBP, RPS20, TMC8, PHF3, MEF2D, H2BC1, USP2, TSEN34, PPARA, RAP2B, SECISBP2L, DAZL, GPR37, UBE2K, NAP1L1, FOXO3, FRYL, CCDC85C, MIOS, SON, VAPA, CTNNA1, DDIT4, ZNF780A, TNPO2, ID2, SPTAN1, SKI, RAB18, HMGXB4, ZNF124, PHIP, MYCBP, NPM1, IGF1R, GTSF1, STRN3, SUSD6, TRAPPC10, CHD1, KIAA2013, CHST15, RPL14, NT5C3A, SMAD2, RNF103, SNIP1, FNDC3B, ZNF706, TBC1D20, ARPC3, BOD1, TIPRL, UBXN2A, CNOT1, ARHGEF18, ZNF623, PLPBP, TMEM127, RCSD1, CTSD, SNX5, AASDHPPT, MYO1D, ATP5IF1, UQCRB, SZRD1, MAGI3, OSBP, RBAK, AMBRA1, NABP1, LUC7L, AGPS, HIPK3, G3BP2, NELL1, KHDRBS1, FBXO10, BDKRB2, RPS15A, RPRD2, SETD1B, CALCOCO2, VPS35, VEZF1, EP300, ZNF292, TEX19, ECPAS, EXOC2, TSPYL1, MRPL19, SP3, NUDT21, NCAM2, ANKRD11, ABI3BP, DUSP22, ADIPOR2, SMAD4, RAC1, PSMA3, NDUFB9, APOLD1, SAR1A, VDAC3, H2BC5, CCT3, CNEP1R1, USP10, HSPG2, LRRC58, TNIP2, DNAAF5, H2AC6, NDUFC1, RPS3, DPY19L1, DOCK10, KMT2E, ZNF704, RNF19A, STAG2, KDELR2, NFXL1, WDR5, PPIA, SLA, TRAPPC1, WDR26, IRF2BP2, DOT1L, SH2B1, VMA21, ZNF3, RMND5A, GNS, RPL11, DPY19L4, RHOBTB3, NUP160, VPS13B, CHCHD7, TOB2, THOC3, CSNK1D, KMT2A, ARMC8, SDC1, DAZAP2, SKP2, SLC2A12, PLD3, STARD4, GLMP, FAR1, SMG1, AKAP9, SKA2, VDAC1, ZDHHC18, ITPR2, SNRPD2, SRGAP2C, ZMYM2, USP14, LAMC1, TRIM4, FYCO1, SPTLC1, IL6ST, DSG2, HNRNPC, SAP130, CDK16, GNL3, EIF5AL1, PEX12, HSPE1, SRPRA, GORASP2, TANC1, INTU, ANGEL2, EXT1, RBM33, SNRPB, CCDC47, PBX1, SSU72, AFF1, SDHC, PRRC2C, DCAF7, EIF3L, AGPAT1, HIPK1, NR2C1, NDUFB11, ABCC5, TYW2, GLS, HK2, KIF2A, OGDH, DNAJC19, AGAP1, LARS2, NISCH, U2AF2, MTHFD1L, TRIP11, PEX5L, DDX21, PSMA5, TMEM181, SLC25A3, NIPA2, ACP2, WHAMM, DMTF1, WASHC5, CYSTM1, MFN2, CMTM6, ZNF655, LTN1, CHSY1, PGRMC2, TMEM170A, PUM2, ZBTB39, PLXNB2, FBN1, SRRM2, ASH1L, ZNF100, PRPF3, DCAF13, LYPLA2, ARFGEF1, ZBTB7B, LIG3, XPNPEP1, MAPRE3, TNRC6C, DNAJB4, UQCR10, STAT3, BPTF, TOB1, ATOSB, DYRK1A, ZNF43, EDEM3, H2AC16, RBM48, BCL3, CHTF8, HIP1, KCTD10, NUDT16, IER2, PREP, ZBTB17, RPL27, ARHGEF3, PIKFYVE, PARL, WLS, YWHAG, USP7, SND1, SF3B3, AHCTF1, WBP11, EYA1, PAK1IP1, H3-5, UBN2, CSNK1G1, MTUS1, SOCS5, HBS1L, CD59, FBXO31, SAMTOR, UBE2Z, AUP1, PHF12, ZNF136, SH3PXD2A, BRD10, TRIB3, EIF4A2, TAOK1, H2BC21, RDH14, SELPLG, TSEN15, H2AC14, G3BP1, SUPT16H, PDCD6IP, E2F5, RPL9, PSMD8, LRRC1, RORA, CAST, ODC1, PAX2, TOLLIP, GRIP1, RACK1, FAM117A, WDR82, GABARAP, ANXA11, RFX7, GANAB, MKLN1, SLC29A1, ZNF12, TMEM101, SERP1, PRIM2, TJP2, FXR1, RTN4, SF3A1, MIGA1, PREB, PFN1, UBA52, SPPL2B, ZNF440, MYO5A, POPDC1, PSMD1, WDFY2, XRCC5, HDAC4, AP3D1, SLC48A1, NSD3, TSC22D3, CBX4, HACD4, SRSF11, KIF3A, RPL22, PLPP3, PLS3, PTPN23, ZDHHC12, CCDC91, HNRNPD, CCT4, DCTN4, EXOSC3, ARHGAP30, ZNF107, SLC39A6, EIF3E, HECW1, PIGS, CNBP, CYP51A1, KRIT1, LDLRAP1, GXYLT1, PJA2, TTC3, H2BC13, WDR41, GLUD1, BNIP2, CUL7, HSD17B10, RNH1, IMMT, GART, EIF2S2, SAMD4B, IRF2BPL, CCT6A, STRA6, NACC1, NDUFB5, CLTC, RHOA, ABHD14B, PNPLA6, PTEN, BABAM2, DENND4B, DNAJB6, ITPR1, KPNA6, COPB1, NFATC2IP, ZNF33A, ANO10, SLAMF7, EPDR1, NUP153, RTL8C, NLGN2, ASXL2, DERL1, AGPAT2, EEF1A1, GTF2H1, CYRIB, AP1G1, GPR158, WDR18, DENND1A, NUP210, PWP1, FHIT, CEP350, GCC1, DYNC1H1, CRK, ACTG1, NSD1, ATP5F1C, FOXJ3, SETD7, NGRN, STING1, KCMF1, RPL13A, LIN54, TNIP1, ETF1, PTDSS1, ZNF254, BCOR, PKN2, NAP1L5, ZC3HAV1L, MYH9, COMT, UQCRH, KMT2C, CFH, ASH2L, H2AC13, SLC25A51, CLNS1A, ZNF207, KBTBD6, TAB2, R3HDM4, MED1, SINHCAF, ATP5F1B, MIDEAS, AKIRIN2, YTHDF1, BRD4, ZDHHC9, H3C12, CRY2, USP22, SOD2, ITM2B, REEP5, LY6E, RPL31, JMJD1C, FAM91A1, SMUG1, MRPL3, MRTFA, PRKAR1A, PRDM1, STXBP2, SCARB2, SMC3, SPATA2, ADD3, CD70, NUFIP2, AFF4, BUB1, CARS1, MEX3A, HSPA1B, RGL2, NR2F6, ACOXL, OS9, ADGRE3, SPN, DNAJB9, N4BP3, EP400, EIF2A, FLOT2, RPL38, CIC, ATF7, GNAS, ANKRD17, DUSP5, CAPZA2, TAGLN2, RRM2B, DUT, LRBA, PTRHD1, TMEM65, SLC39A14, SLC25A23, PEX5, EHBP1L1, RNF38, RPS5, ATP5MC3, RFWD3, CHCHD3, NUP50, SETD2, HLA-DRA, OTOGL, ALDOC, ACTL6A, RIC1, ZNF460, PCYT1A, KDM4B, ZFP36L2, VOPP1, PPIF, FOXP2, MGST3, SLC25A44, ELL2, ATP6V1E1, PFKP, NFAT5, CD96, PRR14L, RALBP1, CREG1, PABPC3, PALLD, GPI, SLC38A2, ZKSCAN1, CDK17, XPOT, RPL36AL, GCNT2, BUD31, PTCD3, LIMS3, PPARGC1B, RPS19, TNRC6A, EIF4EBP2, MTMR4, EMD, TBC1D2B, KCNH2, DCAF8, WDR33, EIF4B, CSNK1A1, ANXA6, RPE, PTPA, ATP6V1F, AREL1, HMGA1, DLG1, F11R, BAP1, XRN2, EFR3A, RIT1, RPS21, CDV3, KDM2A, LGALS1, MYCT1, GGA1, VKORC1, ZNF98, ZFR, RBM26, HSPA5, SMARCD2, METTL2B, CLASP1, APH1A, FASN, MZT2B, GRINA, KRT10, SOD1, TBC1D5, NECAP1, VIPAS39, SLC25A25, SETD5, UBL3, SAMSN1, LANCL1, MRFAP1, SBF2, HNRNPA2B1, NDUFB8, ATP5PF, SLC2A3, ARF3, STRIP2, YWHAZ, TPR, PRDX3, MRPL10, LARGE1, PLEC, BYSL, RPL3, MLXIP, ZMYM3, ADH5, KLHL28, DMXL2, DLST, RPS9, FRS2, ANKH, AKAP10, WDR6, PLEKHA7, HNRNPL, SHMT2, RBBP4, ETV5, BAG4, SNUPN, TYRO3, ZFAND3, PAICS, MAK16, STRIP1, TES, HINT1, MAZ, S1PR1, UBXN4, SLC6A6, ANKRA2, UGGT1, ZNF394, STIP1, OSBPL3, REEP3, KCTD3, RNF146, BLZF1, SKAP1, ITPKB, PIGT, PLAG1, TBCEL, CSNK1G3, PCNA, ARF6, VAMP3, ATOX1, CAMK2G, ATP2A2, EIF5B, ACO2, CARS2, ZNF652, RPS29, SBDS, BTBD7, OTUD1, ARID1A, HMGN3, DEPTOR, TNK2, PRR12, TKT, CCNT2, SERTAD2, PHF20, MDN1, PGK1, UBQLN1, DCC, AKAP1, ACTR2, ZNF800, MCFD2, KCTD20, SEL1L, ESYT1, CSE1L, IRF4, PON2, LMNB2, MRPL17, EMP3, SERINC1, RBM6, RPL12, ATP11B, LITAF, TRMT6, TET3, XRN1, ZC3H11A, GOLM1, FAM76A, ATP6AP1, SRI, TOR1AIP2, PCOLCE2, TRIM8, SMU1, AAK1, NONO, GSKIP, H3C2, SH3BGR, TMEM123, CAMTA1, OST4, CNIH1, SPTBN1, ERO1A, CCDC117, SUMF2, TRMO, PAFAH1B2, GIPC2, GYG1, MRPL32, POLR1B, H3C8, OAS2, CABIN1, HSP90B1, SUCO, SPTLC2, ACTR3, SLC12A9, TUBA1C, RMDN1, RAD23B, RNMT, FARSA, BHLHE40, PMPCA, SLC25A46, JKAMP, ACSL4, CCNA2, LARS1, RTBDN, DDX56, BSDC1, CBL, TSC22D4, EAF1, ANKRD50, ATG13, ATG12, RREB1, ELMO1, HSPA8, GTF2I, LSS, RPSA2, RLIG1, DCTN3, CFAP44, TNKS, REXO2, PDAP1, EGR1, HSPA4L, MOGS, CALM2, KDM5B, H6PD, MGST1, SYT1, IMPDH1, RPL8, IL10, CLTA, ATG7, DENND1B, FKBP3, MAN1A1, H3-3B, RUNX1, SERBP1, METAP1, RPS15, MALSU1, BTF3L4, PTAR1, TENT4A, SBNO1, COX5A, MIA3, CLIC4, ATXN10, PLEKHO2, PPP1CC, LCP1, MICB, PANK3, SREBF1, INSIG1, DHPS, SYPL1, PI15, AP2B1, RPL5, ATF7IP, PCMT1, NIPSNAP3A, GLCCI1, ACSL1, MTAP, DPP9, SPRYD4, EIF3H, EIF2S1, NUP42, HSPA9, HYOU1, HBE1, AP3M1, SYNE3, CTDSP2, MKRN1, UBA1, TMBIM4, ZNFX1, ZNF121, SPG11, GRAMD1C, CTSA, SPRED2, FCHSD2, SLC9A9, GUCY1A1, STT3A, PTPRF, TNXB, RGS7, SACM1L, GPRIN3, JUNB, NUDT4, RARS1, TYW1, PPP2CA, LNPEP, FAU, TRIP10, AP3B1, CDC50A, YARS1, ARL3, TM9SF3, CSDE1, PURB, B4GALT3, PNRC1, CYC1, KIF21B, SMCR8, KCNA3, COPS2, FTL, PCBP2, PPIH, GLO1, RASA1, GNAI2, PPM1D, FBXO11, USP16, ZBTB40, PFKM, MAP4K1, HMGB1, GPSM3, OOEP, ZMYM4, MDH2, TAFA2, HERPUD1, PGAM1, CELF1, SLTM, LDHA, PRPF40A, UHMK1, KCNQ5, RNF139, MAN1A2, SRSF7, SCD, DNASE2, SRSF5, TMEM64, TAF15, FBH1, WDR37, NOMO2, PDHB, SNX25, TMEM245, FBXL14, WAC, H4C3, MBTD1, GNB2, LRRC41, SRSF1, TIMM23, EIF5, CDK4, KARS1, SFXN1, MBP, GRSF1, KCNH1, COQ8A, YY1AP1, RPS13, ZFP62, ARID5B, GOLGA6L10, KHDC4, FBL, HM13, NOL10, ORAI3, MIX23, TFPI, CCDC50, APC, ARID3B, TRMT112, INTS2, SLC35F5, HACD3, NUF2, GIGYF1, FOXK1, SLC33A2, ARCN1, HIVEP1, LMO3, AKAP8L, FAR2, HDLBP, PPP2CB, ATG9A, SEC16A, SRGAP1, EIF3I, TM7SF2, CSNK2A1, WASL, UBE2V2, NREP, ELK4, TPP2, TNFRSF1B, DHX33, GOLGA5, IFI30, PUM3, ARHGDIA, MARCHF6, ZNF180, PPP1R15B, SGSH, SDHA, CFHR1, PCCB, RAB3A, CHD2, RPLP1, WDR45B, UBE3C, NAXE, TTI1, PDIA6, TBPL1, SUOX, RHOB, IPO8, COLGALT1, UBAP2L, ZNF654, SPRED1, KLF3, GSPT1, NFE2L2, C5orf24, GPR25, ATP1A1, CASK, DCAF1, OTUD7B, PPP3CA, AIP, RPN2, PRPF8, GLRX5, MFSD2B, SLC35A4, LGALSL, PKD2, LAPTM4A, BFAR, MTMR9, UBA3, RPL26, TUBB, MACF1, MRPL20, GCN1, RPL36, FHIP2A, PRKCSH, AKR1A1, KIAA1191, HNRNPH1, OTUD4, DDX6, SMARCA2, SMPD1, CCNJ, PPP3R1, ELOC, DAP, SLIRP, RSL24D1, PSMD7, RPL35A, SHPRH, NBPF12, FBXO28, TRMT1L, DARS1, CFL2, RASSF5, FRMD6, WBP1L, TIMP1, TNPO1, PDLIM5, CLINT1, DHX36, NMI, MFAP3, MSL2, LSP1, H2AC12, POLR2G, NCOA2, NHLRC2, RC3H2, HUWE1, AP2S1, SNU13, CD48, SNRPC, TM9SF2, ASCC1, ARF5, ALG3, UBN1, ARPC5, CFLAR, ARF4, TGOLN2, HIRA, RUFY2, LIMD1, RFC1, RAVER1, KIAA0319L, SPOP, PURA, EID1, EIF4H, TRAF4, COG4, VRK3, ANXA2, WEE1, TMEM63A, GLIS3, CCT2, LMBR1L, FANCI, PRNP, CTDNEP1, MYLIP, KAT2B, ZBTB34, TRAPPC9, PIK3C2A, LSM4, MED13, ZBTB6, RPL24, VEGFA, CALR, COPG1, ALG2, ZNF574, IPO7, ZNF142, TFDP1, UBE3B, ZNF90, CDK6, DCAF12, PUS7L, MTDH, TMED2, PRP4K, TMEM59, ZMYND8, NAA15, PHLDB2, PSME4, TOP2B, BCL7A, PSMD3, HSDL1, DCAF6, RPS12, PRMT2IP, SH3GLB2, ZSWIM1, PTGES3, CD151, HMBOX1, PRKX, CPEB3, AK5, CD2AP, SYMPK, SNRPD1, UBA2, AFG2A, NUP155, DYNC1I1, TIMP2, APRT, MED11, MIDN, ANKS1A, OSTC, FKBP4, TRAM2, RICTOR, HIF1AN, GXYLT2, H3C4, PEX13, BET1L, HARS1, ZNF708, GRK2, TMEM50A, HSPD1, SNX16, LMF2, MINK1, SDHB, ERLIN2, ENO1, TOP3A, CS, NCSTN, CHM, JOSD1, TUBA1B, RSF1, PNRC2, SPATS2L, ATP6V1A, NHP2, RPA3, WDR70, IRF1, SEPTIN9, RPSA, CHCHD10, DEF8, APPL2, NOL11, PCDH17, RPS25, NARF, KIF2C, ANKFN1, VPS26A, VIRMA, MBNL2, VCPKMT, ALYREF, ZNF621, SUGT1, TSR1, TRAPPC12, MYL12B, CDC42, MDM2, FRY, ZRANB2, IL21R, MCPH1, CPEB1, VAPB, RAP1B, DBF4, LARP4, SELENOI, RAB5B, EPRS1, NUDT4B, RABGGTB, NDUFAF1, ANKIB1, CFHR3, USP3, RPL19, ANKRD46, CCDC88C, ALDOA, ACACA, BAG6, CCSAP, RRAGD, CDC37L1, BCAP31, FAM216A, MOB1A, TMC6, EML2, TTC32, POLDIP3, POFUT1, SSR2, HNRNPK, CHUK, ATRX, MCL1, R3HDM1, USP33, ZNF267, DNM2, ATRN, CPSF4, NKIRAS1, ZNF845, NRDC, USP9X, LAPTM5, BRWD1, MAP3K5, BCL2L11, NBR1, DBI, PSMB6, XPO6, RPL15, PLEKHF2, PSMB1, IFNAR2, PSAP, NUMA1, SUCLG1, RAN, TMEM179B, MOB4, UBE2J1, SHOC2, ATL2, ZBTB4, SF1, PROK2, KBTBD2, FBXO34, STK24, THBS1, RBMS3, PAK2, BICRAL, AFTPH, XPO5, PBXIP1, CCT5, PPT1, H2BC12L, ATM, DDIT3, SNRPA1, SUPT4H1, PPP1R37, FARP2, RERE, ATP13A3, LAMTOR2, BTBD3, NDUFB10, TRIO, PDCD4, ST13, REV3L, UBC, TARDBP, TRAP1, BIRC6, GAPDH, FZD6, CPSF6, KTN1, LCMT1, FOXK2, ETV1, NOMO3, WASF2, DDX18, ARB2A, EDRF1, SDHAF2, TIMM23B, UBR4, CNOT4, DYM, GEMIN8, MTCH2, HADHA, PBRM1, KPNB1, TMTC4, RPL34, TXNDC12, ANAPC1, CLDN12, EYA3, TBL1XR1, CD200R1, SENP7, CCNE1, ATP13A2, ZNF281, NSD2, STYX, DNAJC8, TAF7, EIF5A, ENTR1, SYNRG, TDG, NDUFV3, IPMK, ARFGEF2, GPCPD1, RRN3, EEF1B2, GOLGA4, VIM, RPLP0, SMARCB1, RASSF4, MNAT1, CCNG1, UBQLN4, SYNCRIP, SLC25A26, UBE2W, STARD7, TWF1, ARL5B, ATP5F1A, ZNF850, SETDB1, RBM22, ZNF770, CCSER2, LIN7C, RBL2, C12orf57, PABPC4, ARL6IP5, BCAT2, COPS5, SUMO2, PPP2R5C, PPIB, VPS13C, GLUD2, GTF3C2, MET, OGA, DLD, ACOX1, SOX5, BCHE, HNRNPDL, KAT8, MEGF9, RPS10, USP15, GOLGA1, LIMS1, CCDC141, RBM12B, LDHB, PDCD10, GZMA, EIF3A, THOC5, PDIA3, MANBAL, YTHDF3, UBAC1, KPNA2, SMG7, RNF141, CCDC126, UBA6, MSANTD4, EIF2B5, YKT6, TOMM34, UBE3A, CERS2, GOLGA8A, FAM13A, TXN, EIF3B, PSMB4, CPSF7, GPR108, DDX5, SLC71A2, LMO4, CUL2, SLC44A5, YWHAQ, TMEM209, ZFAND6, WIPI2, PRRC1, NCOA3, C2CD2, CHORDC1, WDR3, CEP128, UBE2D3, MACROD2, STX17, STK38, PRKD3, BCAS3, HAT1, PPP2R1A, RNPS1, RPL39L, H2BC12, H1-5, ASPM, UQCRQ, MDM4, GGA3, SERINC3, HBP1, NBPF9, CAND1, TRAF3, PAPOLA, NPEPPS, RASA2, NCAPG2, GGNBP2, ANK2, SF3A2, IMPA1, POLR1C, KIF14, DCAF16, CIAO1, KSR1, UCK2, RIPK2, S100A4, RIOK3, FNIP1, RBIS, TNRC6B, CCND2, CTNNB1, TMED8, PLEKHB2, PTPN11, SYT4, H3C3, JCAD, NCKAP1, RPS27A, SPPL3, PPM1G, TENT5C, METAP2, RFT1, STK17B, SP1, DDX17, HEXA, SH3GL1, SSR3, DAD1, RNF111, KLF10, KXD1, PIM2, CLEC2B, SOS1, GATC, MRPL4, CCNT1, RPS6KA2, NMD3, ZFPM1, BAZ2A, COX18, AURKAIP1, INAVA, CDK18, CLASP2, EIF4E2, SART3, ADIPOR1, ANP32A, GREM2, EFNA3, LIN28B, R3HDM2, DYNLT1, ZNF217, BSG, MAF1, FBXW7, SLC25A32, HSPA1A, IGF2R, NOCT, ALKBH5, CAPRIN1, E2F3, OXR1, ZNF721, RPS16, YBX3, JRKL, CCNI, PDK3, MYL6, RASSF3, GIGYF2, SIN3A, SEC61A1, ENTPD6, C2orf69, SCAMP3, PTPRJ, SULT1A3, RAMAC, COX8A, DCP2, EML5, KIF5B, TAF1D, RORB, ARL15, CHTOP, FITM2, IER5, SEMA4B, PBX2, RPL30, ZDHHC13, MARCHF7, LAMTOR1, DNAJC5, PLAAT2, KLHDC10, SLC39A4, CEP192, ISG20, FEM1B, HLA-E, HIC1, VCPIP1, ANAPC7, HNRNPH3, TLN1, RBM10, TCP1, TMCC1, SIX4, VGLL4, IFNGR2, DDX47, NSF, SFT2D3, RLF, P4HB, BTG2, POLR2K, TASOR2, SDAD1, PKM, MSMO1, YWHAE, KRTCAP2, MAT2A, CANX, COMMD6, ZFP36, ZNF91, IGF2BP3, NDUFAF6, ERLEC1, LARP4B, DNHD1, PLEKHA3, HCLS1, PPCS, SNX17, CLPTM1, SMURF1, ADRB1, CDC5L, FHL1, ATP2C1, DUSP16, CALM3, PIGB
Column: ppat.1002884.s014.xlsx-A_BCBL-1_2of3-Supplementary_Table_S3A
Caption: were also targeted in BCBL-1 (Figure 3B). Complete target lists can be found in **Tables S3**  Target genes of the top 18 KSHV miRNAs and the top 30 human miRNAs in BCBL-1. (XLSX)  Click here for additional data file

Genes (1091): PNRC2, SSR3, PLOD2, ZWILCH, PTAR1, PARL, ELMO2, RAB3A, RPS11, JMJD1C, DOT1L, TNFRSF10B, TUBB, H3C3, BSG, DYNLT1, MDM2, DNAJB9, TXNIP, UBE2Z, SLC38A2, IVNS1ABP, BHLHE40, IPO9, DCP2, CBX4, FMN2, RNF157, VMA21, H3C10, EDC3, GABARAP, GTF2I, PPP3CC, HMGXB4, SNX17, PRDX2, ELK4, RPS15, RHOA, SLC35F5, ATG16L1, PIKFYVE, NARF, SEC11A, LAMC1, CHD2, SLC25A3, NT5C3A, RBM6, HECW1, PPP1CC, TWF1, DDX3X, H4C3, STARD7, PABPC1, PSMC1, GLIS3, RNF139, CFL1, RBBP7, ATL2, ISG20L2, CHST15, POLR1C, PCBP1, PRKD3, MTUS1, IFI30, EID1, FNDC3B, H3-3A, IER5, ITPR1, ZNF33A, IL10, SF3A1, ITGB1, RPS5, TAF10, DENND1B, BCL3, ZNF721, CD96, CDC37L1, PBX2, ZNF845, FAM162A, ZDHHC14, EIF3L, OTUD7B, MKRN1, HSPA1A, RPL27, CHERP, TEX19, POPDC1, H2BC5, SKAP1, CDC42SE2, CUX1, POLR2G, POLR2B, RPL27A, RTN4, BRK1, PPIF, FAM120A, HNRNPL, USP10, RNASET2, ATRN, ISCU, LCP1, CRK, PLEKHB2, KLHDC10, HLA-E, DOCK10, TTI1, VIM, ZNF652, COX8A, EIF5AL1, NFAT5, MED13, NR2F6, KIF1B, PCBP2, TBPL1, RPLP0, DPY19L1, JCAD, UHMK1, KDM2A, TMEM209, MANBAL, ZNF800, ANKRD11, TRIM8, GDI2, ZNF91, ETFRF1, TSC22D3, MTAP, RPL36, METTL2B, IPO7, CCDC85C, DMTF1, LDHB, PFKM, HSPA8, RBBP4, ERLIN1, CSNK2A1, DEF8, TOR1AIP2, H2BC12, IPO5, MICB, HCFC1, LY6E, MKNK2, FAU, SDAD1, DARS1, ATOSA, PCMT1, ANKRD52, PFKFB4, TMEM179B, H2AC12, WDR45B, TOB1, RPSA2, KAT6A, PPP2CB, TNIP1, SERTAD2, VHL, POLR1B, TUBA1C, ZMYM2, TNRC6C, GNAS, TNPO1, YWHAZ, TNFSF9, PHIP, MEF2D, EIF5, EZH2, E2F2, KPNB1, MAN2A1, TMEM181, SNX18, MYL12B, GOLGA8A, PIGS, WASL, TMCC1, LIN28B, FHIP2A, SLC48A1, CNN2, CANT1, CSNK1G3, SART3, NOMO3, POLR2A, CALM1, FBN1, DNAJC5, MAPK6, NBR1, PGAM1, BUB3, PKP4, POMK, ZFAND3, ACACA, ERLIN2, GCN1, BMI1, PPT1, RABGGTB, ALDOA, UBA1, TBCEL, ZNF281, EPRS1, EDARADD, ATP5F1B, SHMT2, PRR14L, SMG1, ARHGEF2, PKM, BCAS3, BCL2L11, SON, PANK3, CLTC, EIF3B, FBXO11, SOD1, PFN1, HSP90AB1, YWHAQ, TNKS2, COX6C, RPS25, CFL2, PHACTR4, SULT1A3, SLC2A14, GCNT2, SQSTM1, PRDX3, HNRNPD, OGA, CLEC2B, KMT2C, C1QBP, LITAF, C6orf120, FBXO10, ADIPOR1, PHF12, RPL32, NELL1, FRS2, SNIP1, PAFAH1B2, SPTLC1, C2orf69, H3-3B, DUSP16, TMED4, CDK16, PDCD6IP, AKT1S1, ANXA2, RPL12, FHL1, ST13, PLPP3, AP3B1, PURB, FAR1, SETD1B, SF1, ZMYM3, TNRC6A, RC3H2, UQCRQ, USP9X, PDE7A, SYNE2, GXYLT1, KRIT1, RPLP2, CLDN12, RNF167, KCMF1, H3C2, IRF2BPL, GTSF1, RPL31, ZNF100, FBXW2, WAC, HNRNPC, RPL5, NREP, RPS29, RHEB, PGK1, AARS1, EPDR1, PCOLCE2, LHFPL3, TRAM2, ATP6V1F, ZFP36L2, SLC33A2, TRAP1, OPHN1, SPTAN1, SNX16, SCAMP3, EIF4A2, EEF1B2, NCSTN, NUFIP2, IARS2, HNRNPA2B1, AVL9, SULT1A1, PNPLA6, TUBA4A, DDX1, UBXN4, ACSL1, SEMA7A, NDUFB5, PKN2, MINK1, DNHD1, CHCHD3, SBDS, SPG11, H3-5, NOL4L, GPAA1, HADHB, CHSY1, CCT4, SYMPK, MMADHC, HSPA1B, FBL, RPS18, MRPS7, GOLGA6L10, NPEPPS, ADD3, MTMR4, OAS2, GIGYF1, ARL4C, RAN, ZSWIM1, CLOCK, NHLRC2, CAPN15, BTF3, CNOT1, ZNF850, ARL6IP5, UQCRH, METAP2, H2BC18, IL2RB, GCC1, LRRC1, RGS7, SCD, P4HB, FAM91A1, FARSA, SPTLC2, DNM2, EIF4EBP2, FLOT2, ZMYM4, RPL39, FAM13A, RPL8, TOP2A, CDK18, RPS16, LTN1, SMC4, SRSF11, STMP1, ARPC3, DCAF6, RELN, FBXO5, AKAP9, ALDOC, CAPRIN1, MDH2, CSNK1D, NBPF9, GPRIN3, LMO3, ELK3, PIM2, TOB2, DSG2, BRD10, SMARCA2, PPP1R15B, MIDEAS, FZD6, MTOR, TXNDC17, NXF1, TMEM127, GRB2, PROK2, APBB1, JPT1, SNX27, PSMD6, ATP5MC2, MFSD2B, EML2, RAD21, CD151, RNF103, NDUFV3, SLIRP, RREB1, H2AC14, NSD3, GPI, SERBP1, KDM7A, RBIS, SPTBN1, CHD9, ENTPD4, PGAM4, DYNC1H1, BACH1, COQ8A, ALDH9A1, MEX3A, SRSF1, PPP1R12A, SNX9, UBL3, CREBRF, ZNF644, PBRM1, AKIRIN2, MIGA1, TYW1, H4C4, LMO4, RPS9, ANKRD50, GLCCI1, KCTD3, ERGIC3, RAP1B, ELP2, NDRG1, EIF3H, PJA2, RBM10, DCTN2, IREB2, NUCB1, KIAA1191, PLAAT2, H3C8, APH1A, ARL8B, AP3D1, CCDC88C, KCNA3, OS9, DDX6, ACTB, GLDC, MRPL17, GAPDH, MYH9, TLK1, CLTA, RBM26, MRPL32, FRYL, ENPP2, TUBB4B, BST2, CHD1, XPOT, TUBA1B, COXFA4, SEMA4B, PI4KB, MAGI3, GPCPD1, RPL24, CD48, MLXIP, CPEB4, H1-4, SAMD8, GOLGA4, HSPA9, FCHO2, ANKRD17, PPIA, PTDSS1, KCNH2, UBE3C, CTDNEP1, ETV1, TRMT112, AZIN1, LPAR4, SPRYD4, TRAPPC12, ASH2L, BCAT2, LAMTOR1, RPS13, GGNBP2, UBAP2L, GOLT1B, TLE5, MOB3A, PHF3, USP2, UBC, CMTM6, DYRK2, IGF2BP3, IMPDH1, ZNF124, OTUD4, H2AC13, PAX2, EIF3A, FAM216A, H2AC6, FTL, PPP4C, ARMC10, GPR25, RPS21, SLC16A1, LRRC8B, TMC6, SDHB, RPS12, CAMK2G, STIP1, LDHA, ATP13A3, ENO1, ZFYVE1, SNRPE, KIF3B, HDGF, FAR2, YWHAE, PSMB4, REEP5, EPC2, COX5A, SYNGR2, SEC24A, TPI1, RPL14, WDFY2, EDEM3, KLF10, CRY2, RPL9, OGDH, SNRNP200, ATM, DSTYK, NFIB, UBQLN4, SETD5, LIMS1, MRPL10, MACROD2, SMAD7, SPPL2B, MAP3K3, ACTR2, MGST1, YTHDF1, RLF, PSMB2, ARHGDIA, AMBRA1, G3BP1, LRRC7, TCP1, ANKH, ATF7IP, UBA52, ZNF770, NRBP1, PTEN, HMGA1, MRFAP1, SUMO2, CALR, HMGB2, ATP2A2, HERPUD1, GREM2, NCKAP1, NET1, MCL1, POM121C, CLEC2D, PRKCSH, SNRPN, XPO1, NOCT, LMF2, RPLP1, CEP128, EIF5A, FOXP1, ELF2, HSPA5, SMAD3, SUCO, CCT3, TMEM63A, TAGLN2, TAB2, EEF1G, LIMS3, PSAP, FBXO3, SNU13, APOLD1, S100A4, MACF1, ZFP36, PRRC2C, ATP6V1A, PDIA6, RPL22, CD59, CNIH4, RHOBTB3, FOXK1, DDX17, CD2AP, RIC1, GAREM1, CTNNA3, IRF4, CSNK1A1, DENND4B, ATG12, KDM5B, NUP205, VRK3, VGLL4, PPP1R2, KIF5B, GRK2, DNAJB6, EIF1, NABP1, RNF141, MBNL1, ADIPOR2, MOGS, PTCD1, G3BP2, MBNL2, ATP5MC3, KLF3, RERE, CFHR1, RAC1, BAG6, ZNF121, CCNG1, CANX, PTGES3, CHCHD10, CITED2, IBTK, RGL2, TMBIM6, SFXN1, TENT5C, VDAC1, PFKP, DCAF10, IPO8, RPL38, CCNI, PRDM1, RAD54L2, TEX36, TM9SF3, SCAMP4, HSPD1, MAT2A, PRPF8, YTHDF3, RAB14, AAK1, RPL13A, CNBP, RCOR1, ARHGAP30, BAZ2A, MYL12A, SNRPD1, ZNRF2, RPL17, CAND1, SUB1, ZNF217, TIPRL, BNIP2, ARID1A, AFF4, SOCS3, EPB41L4A, MOB1A, HUWE1, CFH, FGD4, TKT, NACA, BRD4, ZMYND8, LGALS1, BFAR, RNF213, ARNT, SUOX, GNB2, ODC1, ZNF12, ZBTB4, LTA4H, SLAMF7, H2BC12L, CAGE1, FANCI, UBE2D3, STX12, VKORC1, RBX1, TPT1, SAMD3, GRIP1, CLPTM1, RNF4, CAST, ALKBH5, CCNJ, CSE1L, BIRC6, ATAD1, NFE2L2, SRPRA, ASXL1, IRF1, SNX6, WDR37, ATP5F1C, LARGE1, H6PD, FOXK2, HIGD2A, RTBDN, EIF2B5, NAP1L1, ATP5F1A, MSMO1, PSMB1, C6orf62, ATRX, RPS3, RNPS1, GAB1, SLC2A3, MAPKAPK2, C2CD5, TGFBR3, SERPINB9, SZRD1, GIPC2, RACK1, CHD4, BTN3A3, PSMD8, HDLBP, ARF3, ADGRE3, VAMP3, TARDBP, HSPB1, SEC31A, SMAD2, MGST3, DCAF7, DAD1, STARD4, SNRPB, SF3B3, TAFA2, RSBN1L, GGA3, PEBP1, COX6A1, RAB5A, SMARCA4, RPL18A, YWHAG, TSR1, DDOST, CSDE1, MIB1, MRPL3, TAOK1, PUM1, R3HDM2, CDKN1B, WDR3, PSMD3, ACTG1, CFLAR, NCOR2, ADNP, DNAJB4, CTSD, EML4, CNOT4, USP33, ORMDL3, CALM2, ANXA6, AP2B1, MIDN, CS, MRPL20, IL6ST, FEM1B, MCFD2, RORB, SELENOI, RPS6KA2, SLC39A14, PPP2CA, BICRAL, RPS4X, EMP3, CASP3, OTUD1, TM9SF2, WNK1, GLRX5, SMURF1, FITM2, CASK, RPL26, CD70, SDHC, SRRM2, RPL35A, WDR6, KIAA2013, EIF4G2, TXNRD1, DDIT4, PNRC1, SLC37A3, PRKDC, ATG9A, LIG3, KBTBD2, RNF146, CCT7, ANO10, RAB11FIP1, H3C4, ARPP19, ZZZ3, MBTD1, OSBP, ZNF90, RPL3, CAPZA2, ADRB1, GTF3C2, PWP1, ANKHD1, ZNF98, RHOB, ALYREF, LAPTM4A, TNRC6B, ROCK2, PTPA, RAP2B, GHITM, CCNB1, FOXJ3, RPS10, ETFA, SERINC1, RPL23A, MORF4L2, KRT10, EFR3A, IER2, RUNX1, MAP3K5, AUP1, ACOXL, RMND5A, RPL4, ZFYVE26, PABPC3, HSPA4L, EIF3E, AK5, TRAPPC1, ORAI3, CNEP1R1, SMC3, EIF4B, RPS19, ZNFX1, ATXN10, NDUFC1, CIC, CAP1, ENTR1, IQGAP2, MTHFD1L, PPP2R1A, NAA50, GNAI2, ARF4, ARID3B, PEX12, DCAF12, NACC1, ZNF706, ILF2, RPS15A, RPS20, VTA1, RPL15, SAR1A, ATP11B, RPL30, ITM2B, PABPC4, RCN1, TBL1XR1, PPP1CB, AHNAK, HINT1, ZNF43, ETF1, PCMTD1, PI15, LARP4, TP53INP1, RBM22, JUNB, CCDC47, DDX21, KLF13, CCNT2, TMEM59, NUAK2, TRAPPC9, SLC25A46, TYW2, LRRC8D, ESYT1, RASAL2, COPS5, PTPN11, EGR1, R3HDM1, BICD2, DAZAP2, CDC50A, MTIF3, RPS14, NOAZFP, RPL11, WEE1, MYLIP, COPG1, EEF1A1, CPEB1, SMCR8, SUCLG1, CUL2, EYA1, TRMT1L, STK38, DCAF13, UBE2W, RORA, TASOR2, ZBTB7B, C5orf34, SMG7, KLHL28, NOMO2, MED13L, GLG1, CCND2, SMARCA5, B4GALT3, LGALSL, BTBD3, NBEAL1, RPS6, BTG2, PDS5A, RPL6, PHB2, ENTPD6, ANKRD46, RPS27A, GATAD2B, OOEP, STRIP1, SLC25A26, INSIG1, SERINC3, CERS2, RARS1, OST4, IPMK, EEF2, STRIP2, IL21R, RASSF5, HSP90AA1, CELF1, DPP9, DUSP5, COG3, HK2, RPSA, KMT2A, TNPO3, KDELR1, UBE3B, PATZ1, MYL6, RPN2, IVD, ASH1L, DICER1, FBXO28
Column: ppat.1002884.s014.xlsx-B_BCBL-1_3of3-Supplementary_Table_S3B

Paper: PMC3426530 (part 2 of 3)
